Paper: PMC9984901 (part 1 of 3)
Gene lists read by software from the paper's tables and supplementary files (Rummagene). Names were converted to human gene symbols, whatever the organism studied; row order is not kept.

Column: main.nxml--Overlap_proteins
Caption: among them (including N-Myc) fit the screening standard in all three independent co-IP experiments (**Table 1**)  The quantitative information of 14 overlapping proteins from three co-IP experimentsSLC25A12PSMA1PSMC2PSMC1HSPH1HCFC1TRRAPMYCNEP400SLC25A10SMC2MAXPYCRLHUWE1
Genes (14): EP400, HCFC1, HSPH1, HUWE1, MAX, MYCN, PSMA1, PSMC1, PSMC2, PYCR3, SLC25A10, SLC25A12, SMC2, TRRAP

Column: mmc6.xlsx-Sheet1-Nmyc_interacting_proteins
Caption: Supplementary Table 6
Genes (69): ALK, AURKA, BMI1, BRCA1, CDKN1A, CDKN2A, CLU, CSNK1E, CSNK2A1, DNMT1, DNMT3A, DOT1L, E2F2, EP400, EZH2, FBXW7, FOXR1, GLS2, GRK5, GRSF1, H1-0, HDAC1, HDAC2, HDAC5, HDAC9, HOXA13, HUWE1, INSM1, KDM1A, KDM5B, KMT2A, LIN28B, LRPPRC, MAX, MCM8, MDM2, MXI1, MYC, NDRG1, NEDD4, NME2, NMI, NONO, NUCLEOLIN, ODC1, PRMT1, RAB5C, RB1, RING1, RNF2, RUNX3, SAP18, SETD2, SHH, SIRT1, SKP2, SMARCD3, SP1, TP53, TP73, TRIM32, TRRAP, UBC, USP11, USP7, WDR5, YBX1, YEATS4, ZBTB17

Column: mmc4.xlsx-Exogenous_coIP_using_Flag_beads-Gene_names
Caption: Supplementary Table 4
Genes (1400): AAAS, AASDHPPT, AATF, ABCE1, ABCF1, ABCF2, ABLIM1, ACAP2, ACAT1, ACIN1, ACLY, ACOT9, ACP1, ACSL3, ACTA1, ACTB, ACTBL2, ACTG1, ACTL6A, ACTN1, ACTR1A, ACTR1B, ADAR, ADNP, ADRM1, AFG2B, AGK, AGO2, AGPAT5, AHCTF1, AHSA1, AHSG, AIFM1, AIMP1, AIMP2, AKAP13, AKAP8, AKAP8L, ALKBH2, ALYREF, ANK3, ANXA2, AP2B1, AP3B2, AP3D1, APEX1, APOA1, APOA2, APOA4, APOC3, APOOL, AQR, ARF3, ARG1, ARGLU1, ARHGAP42, ARHGDIA, ARHGEF10, ARHGEF2, ARID1A, ARL6IP4, ARL8B, ASPH, ASPM, ATAD3A, ATAD3B, ATP1A1, ATP2A2, ATP5F1A, ATP5F1B, ATP5F1C, ATP5MF, ATP5MK, ATP5PO, ATRX, ATXN2, ATXN2L, AURKA, AURKB, AZGP1, BAG2, BAG3, BAG5, BCAS2, BCLAF1, BCR, BMS1, BOLA2, BOP1, BRD7, BRIX1, BUB3, BUD13, BUD31, BYSL, C11orf98, C1QBP, C1orf35, C3, C8orf33, CAD, CALML5, CALU, CAMK2B, CAMSAP3, CANX, CAPN1, CAPRIN1, CAPZA1, CAPZA2, CAPZB, CARS1, CASP14, CAT, CBX3, CBX5, CC2D1A, CCAR1, CCAR2, CCDC12, CCDC124, CCDC137, CCDC47, CCDC85B, CCDC86, CCDC88A, CCDC88C, CCT2, CCT3, CCT4, CCT5, CCT6A, CCT7, CCT8, CD2BP2, CDC40, CDC42, CDC5L, CDC73, CDK1, CDK9, CDKN2A, CDKN2AIP, CEBPB, CEBPZ, CELF2, CENPB, CEP170, CEP350, CEP44, CEP70, CEPT1, CFAP20, CFL1, CHAMP1, CHCHD3, CHD1L, CHD4, CHEK1, CHERP, CHTOP, CIRBP, CIRSR, CISD1, CKAP4, CKAP5, CLASP2, CLK1, CLK2, CLNS1A, CLPB, CMAS, CMBL, CMSS1, CNBP, CNP, COPA, COPB1, COPB2, COPG1, COPRS, COQ8A, CORO1C, COXFA4, CPNE2, CPSF1, CPSF2, CPSF3, CPSF4, CPSF6, CPSF7, CPT1A, CPT1B, CREB1, CREBBP, CRIP2, CRNKL1, CSDE1, CSNK1A1, CSNK1D, CSNK2A1, CSNK2B, CSTA, CTC1, CTCF, CTNND1, CTPS1, CTSB, CUL1, CWC15, CWC25, CYC1, CYFIP1, DAP3, DARS1, DARS2, DAZAP1, DBN1, DCAF7, DCD, DCTN1, DCTN2, DCTN4, DCX, DDB1, DDOST, DDX1, DDX10, DDX17, DDX18, DDX19A, DDX20, DDX21, DDX23, DDX24, DDX27, DDX39A, DDX39B, DDX3X, DDX3Y, DDX41, DDX42, DDX46, DDX47, DDX49, DDX5, DDX50, DDX52, DDX54, DDX56, DDX6, DECR1, DEK, DHX15, DHX30, DHX36, DHX37, DHX38, DHX57, DHX8, DHX9, DIMT1, DKC1, DLAT, DLC1, DMAP1, DNAH8, DNAJA1, DNAJA2, DNAJA3, DNAJB11, DNAJB6, DNAJC11, DNAJC2, DNAJC8, DNAJC9, DNM2, DNMT1, DOCK4, DOCK7, DPF2, DPM1, DPYSL2, DRG1, DSC1, DSG1, DSP, DSTN, DUT, DVL3, DYNC1H1, DYNC1LI2, DYNLL1, EBNA1BP2, EDF1, EEF1A1, EEF1A2, EEF1B2, EEF1D, EEF1E1, EEF1G, EEF2, EEFSEC, EFTUD2, EIF2A, EIF2AK2, EIF2B4, EIF2B5, EIF2S1, EIF2S2, EIF2S3, EIF3A, EIF3B, EIF3C, EIF3D, EIF3G, EIF3I, EIF3L, EIF4A1, EIF4A3, EIF4B, EIF4G1, EIF4G2, EIF5A, EIF5B, EIF6, ELAVL1, ELAVL2, ELAVL3, ELAVL4, ELOB, ELP3, EMD, EMG1, EMILIN1, EML4, ENO1, ENPP3, EP300, EP400, EPB41, EPB41L3, EPRS1, ERAL1, ERCC3, ERH, ERLIN2, EWSR1, EXD2, EXOSC1, EXOSC10, EXOSC2, EXOSC3, EXOSC4, EXOSC5, EXOSC6, EXOSC7, EXOSC9, F2, FAF2, FAM120A, FAM133B, FAM32A, FAM76A, FAM76B, FAM91A1, FAR1, FARSA, FARSB, FAU, FBL, FBLL1, FBXW7, FEN1, FGA, FHL1, FIP1L1, FKBP3, FKBP8, FLII, FLNA, FMNL2, FMR1, FRG1, FRMD6, FSD1, FTSJ3, FUBP1, FUBP3, FUS, FXR1, FXR2, FYTTD1, G3BP1, G3BP2, GAPDH, GAR1, GART, GATAD2B, GDAP1, GLYR1, GNB1, GNL2, GNL3, GOLGA3, GPATCH11, GPATCH4, GPR50, GPX4, GRWD1, GSK3B, GSPT1, GSPT2, GTF2I, GTF3C1, GTF3C2, GTF3C3, GTF3C4, GTF3C5, GTPBP1, GTPBP4, GULP1, H1-0, H1-10, H1-2, H1-3, H1-4, H1-5, H2AC18, H2AC21, H2AC6, H2AX, H2AZ2, H2BC3, H2BC9, H3-3A, H3C1, H4C1, HACD3, HACL2, HADHA, HADHB, HAND2, HBA1, HBS1L, HCFC1, HCFC2, HDAC2, HDLBP, HDX, HELLS, HJURP, HLTF, HMBOX1, HMGA1, HMGB2, HMGB3, HMMR, HNRNPA0, HNRNPA1, HNRNPA2B1, HNRNPA3, HNRNPAB, HNRNPC, HNRNPD, HNRNPDL, HNRNPF, HNRNPH1, HNRNPH2, HNRNPH3, HNRNPK, HNRNPL, HNRNPLL, HNRNPM, HNRNPR, HNRNPU, HNRNPUL1, HNRNPUL2, HP1BP3, HRG, HSD17B10, HSD17B12, HSD17B4, HSP90AA1, HSP90AB1, HSP90B1, HSPA12A, HSPA14, HSPA1A, HSPA2, HSPA4, HSPA4L, HSPA5, HSPA6, HSPA8, HSPA9, HSPB1, HSPD1, HSPE1, HSPH1, HTATSF1, HUWE1, IARS1, IDH2, IFI16, IGF2BP3, IK, IKBKB, IKBKG, ILF2, ILF3, IMMT, IMP4, IMPDH2, INA, IPO8, IQGAP1, IQGAP3, ISY1, IVNS1ABP, JAK1, JPH1, JUP, KANSL2, KARS1, KAT5, KEAP1, KHDRBS1, KHDRBS3, KHSRP, KIDINS220, KIF18B, KIF21A, KIF22, KIF2A, KIF2C, KIF4A, KIF5B, KIF5C, KIFC1, KLC1, KLF16, KPNA2, KPNB1, KPRP, KRI1, KRR1, KTN1, LACTB, LARP1, LARP4B, LARP7, LARS1, LAS1L, LBR, LCE1C, LDHB, LGALS1, LGALS3BP, LGALS7, LIG3, LIMA1, LMNA, LMNB1, LMNB2, LRPPRC, LRR1, LRRC47, LRRC59, LSM10, LSM11, LSM14A, LSM14B, LSM4, LTBP1, LTF, LUC7L2, LUC7L3, LYAR, LYN, LYZ, MAB21L2, MACROH2A1, MACROH2A2, MAEA, MAGOHB, MAK16, MAP1B, MAP2, MAP4, MAP4K4, MAP7, MAP7D1, MAPK6, MAT2A, MATR3, MAX, MAZ, MBD3, MCM3, MCM4, MCM5, MCM6, MCM7, MCRIP1, MCRS1, MDN1, MED25, METAP2, METTL13, MEX3A, MFAP1, MGA, MKI67, MKLN1, MLH1, MOB2, MOGS, MORC2, MOV10, MPHOSPH10, MRE11, MRPL1, MRPL13, MRPL14, MRPL15, MRPL16, MRPL22, MRPL23, MRPL24, MRPL27, MRPL3, MRPL30, MRPL32, MRPL37, MRPL39, MRPL4, MRPL40, MRPL43, MRPL47, MRPL54, MRPL55, MRPL58, MRPL9, MRPS11, MRPS12, MRPS14, MRPS15, MRPS16, MRPS18A, MRPS18B, MRPS2, MRPS22, MRPS23, MRPS25, MRPS27, MRPS28, MRPS30, MRPS31, MRPS33, MRPS34, MRPS35, MRPS5, MRPS7, MRPS9, MRTO4, MSH2, MSI2, MTA1, MTA2, MTCH1, MTCH2, MTDH, MTHFD1, MTHFD1L, MTHFD2, MTMR14, MTPAP, MTREX, MVK, MYBBP1A, MYCN, MYEF2, MYH10, MYH9, MYL12A, MYL6, MYO1B, MYO9B, NAMPT, NAP1L1, NAP1L4, NARS1, NAT10, NCAPD3, NCAPG2, NCAPH2, NCBP1, NCBP2, NCOA5, NCOR1, NDFIP1, NDUFA10, NDUFA12, NDUFB10, NDUFS1, NDUFS2, NDUFS3, NDUFS7, NDUFV1, NEFL, NEFM, NEMF, NES, NFIB, NFIC, NFIX, NFXL1, NHP2, NIFK, NIP7, NKAP, NKAPD1, NKRF, NLE1, NLRP10, NMT1, NOC2L, NOC3L, NOL10, NOL6, NOL7, NOLC1, NONO, NOP14, NOP16, NOP2, NOP53, NOP56, NOP58, NPM1, NPM3, NSA2, NSUN2, NSUN5, NT5C2, NTPCR, NUCLEOLIN, NUDT21, NUFIP2, NUMA1, NUP133, NUP153, NUP93, NUSAP1, NXF1, ODR4, OGT, OTUD4, P4HB, PA2G4, PABPC1, PABPC4, PABPN1, PAICS, PARK7, PARP1, PAXBP1, PAXIP1, PBRM1, PCBP1, PCBP2, PCMT1, PCNA, PCNP, PDCD11, PDF, PDHB, PDIA6, PDLIM7, PDS5A, PDS5B, PELO, PELP1, PES1, PFDN2, PFKFB2, PFKFB3, PFKM, PFKP, PFN2, PGAM5, PHB1, PHB2, PHF5A, PHF6, PHGDH, PHOX2A, PHRF1, PIP, PKM, PLCB4, PLEC, PLG, PLOD3, PLPBP, PLRG1, PNMA2, PNN, PNO1, PNPLA6, POGZ, POLDIP3, POLR1E, POLR1G, POLR2A, POLR2B, POLR2C, POLR2E, POLR2H, POLRMT, POP1, PPAN, PPHLN1, PPIA, PPIB, PPIE, PPIG, PPIH, PPIL1, PPIL4, PPM1A, PPM1B, PPM1G, PPP1CA, PPP1CB, PPP1CC, PPP1R10, PPP2CA, PPP2R2A, PPP6R3, PQBP1, PRDX1, PRDX2, PRDX4, PRDX6, PRKDC, PRKRA, PRMT1, PRMT5, PRP4K, PRPF19, PRPF3, PRPF31, PRPF38A, PRPF38B, PRPF4, PRPF40A, PRPF6, PRPF8, PRPH, PRPS1, PRPSAP1, PRR14L, PRRC2A, PRRC2C, PRSS12, PRUNE2, PSIP1, PSMA1, PSMA4, PSMA5, PSMA6, PSMA7, PSMB5, PSMB6, PSMC1, PSMC2, PSMC3, PSMC4, PSMC5, PSMC6, PSMD1, PSMD11, PSMD12, PSMD13, PSMD2, PSMD3, PSMD4, PSMD6, PSPC1, PTBP1, PTCD3, PTDSS1, PTGES3, PTOV1, PTPMT1, PTS, PUF60, PUM3, PWP1, PWP2, PYCR1, PYCR3, PYM1, RAB39A, RAC1, RACK1, RAD21, RAD50, RAE1, RAI1, RAI14, RALY, RAN, RANBP1, RANBP10, RANBP2, RANBP9, RARS1, RB1CC1, RBBP4, RBBP6, RBFOX2, RBM10, RBM12B, RBM14, RBM15, RBM17, RBM19, RBM22, RBM25, RBM27, RBM28, RBM3, RBM34, RBM39, RBM4, RBM5, RBM6, RBM8A, RBMS1, RBMX, RBMX2, RCC2, RCL1, RCN2, RECQL, REPIN1, RFC1, RFC2, RFC3, RFC4, RFC5, RHOT1, RIF1, RING1, RIOK1, RIOX2, RMND5A, RNH1, RNPS1, RO60, ROCK1, RP9, RPA1, RPA2, RPA3, RPF1, RPF2, RPL10, RPL10A, RPL11, RPL12, RPL13, RPL13A, RPL14, RPL15, RPL17, RPL18, RPL18A, RPL19, RPL21, RPL22, RPL23, RPL23A, RPL24, RPL26, RPL27, RPL27A, RPL28, RPL29, RPL3, RPL30, RPL31, RPL32, RPL34, RPL35, RPL35A, RPL36, RPL36AL, RPL37A, RPL38, RPL39, RPL4, RPL5, RPL6, RPL7, RPL7A, RPL7L1, RPL8, RPL9, RPLP0, RPLP1, RPLP2, RPN1, RPS10, RPS11, RPS12, RPS13, RPS14, RPS15, RPS15A, RPS16, RPS17, RPS18, RPS19, RPS2, RPS20, RPS23, RPS24, RPS25, RPS26, RPS27, RPS27A, RPS27L, RPS28, RPS29, RPS3, RPS3A, RPS4X, RPS4Y1, RPS5, RPS6, RPS7, RPS8, RPS9, RPSA, RPUSD2, RRBP1, RRP1, RRP12, RRP15, RRP1B, RRP7A, RRP8, RRP9, RRS1, RSL1D1, RSL24D1, RSRC1, RTCB, RTRAF, RUVBL1, RUVBL2, S100A8, S100A9, SACK1D, SAFB, SAFB2, SAMD1, SAMM50, SAP18, SART1, SBSN, SCAF1, SCAF4, SCAMP3, SCCPDH, SCNM1, SCYL2, SDHA, SDHB, SEH1L, SELENOH, SENP3, SERBP1, SERPINH1, SET, SF1, SF3A1, SF3A2, SF3A3, SF3B1, SF3B2, SF3B3, SF3B4, SF3B5, SF3B6, SFPQ, SFSWAP, SFXN3, SGPL1, SHMT2, SIN3A, SKA1, SKI, SKP1, SLAIN2, SLC16A1, SLC25A1, SLC25A10, SLC25A11, SLC25A12, SLC25A13, SLC25A19, SLC25A22, SLC25A24, SLC25A3, SLC25A4, SLC25A5, SLC25A6, SLC27A4, SLC39A9, SLC3A2, SLC4A1AP, SLC8A3, SLIRP, SLTM, SLU7, SMAD2, SMARCA4, SMARCA5, SMARCB1, SMARCC1, SMARCC2, SMARCD1, SMARCD2, SMARCE1, SMC1A, SMC2, SMC3, SMC4, SMC6, SMCHD1, SMN1, SMNDC1, SMU1, SND1, SNRNP200, SNRNP40, SNRNP70, SNRPA, SNRPA1, SNRPB, SNRPB2, SNRPD1, SNRPD2, SNRPD3, SNRPF, SNU13, SNW1, SON, SPIN1, SPIN2B, SPIN3, SPIN4, SPINDOC, SPTAN1, SPTBN1, SQSTM1, SREK1, SREK1IP1, SRM, SRP14, SRP9, SRPK1, SRPRA, SRPRB, SRRM2, SRRT, SRSF1, SRSF10, SRSF2, SRSF3, SRSF4, SRSF5, SRSF6, SRSF7, SRSF9, SSB, SSBP1, SSR1, SSR4, SSRP1, STAU1, STAU2, STK38, STK38L, STMN2, STN1, STOM, STOML2, STON2, STRAP, SUB1, SUGP1, SUGP2, SUN2, SUPT16H, SUPT20H, SURF6, SVIL, SYBU, SYF2, SYNCRIP, SYNE1, SYNPO2, SYT11, TAB1, TADA3, TAF10, TAF12, TAF15, TAF4, TAF5L, TAF6L, TARDBP, TARS1, TARS2, TASOR2, TBL2, TBL3, TCEA1, TCERG1, TCF12, TCOF1, TCP1, TDO2, TDRD5, TECR, TERF2, TET2, TEX10, TFAM, TFAP2B, TFB1M, TFCP2, TFG, TFIP11, TFRC, TGM3, THOC1, THOC2, THOC3, THOC6, THRAP3, TMA16, TMEM33, TMOD1, TMOD3, TMPO, TMTC2, TNRC6B, TOP1, TOP2A, TP53, TP53BP1, TPI1, TPR, TRA2A, TRA2B, TRAF4, TRIM21, TRIM25, TRIM28, TRIO, TRRAP, TSLIG2, TSLIG3A, TSLIG3B, TSPYL5, TSR1, TSSC4, TUB, TUBA1A, TUBA1B, TUBAL3, TUBB, TUBB2A, TUBB2B, TUBB3, TUBB4A, TUBB4B, TUBB6, TUBB8, TUBG1, TUFM, TWIST1, TXLNA, TXN, U2AF1, U2AF2, U2SURP, UBA52, UBAP2L, UBE4B, UBR5, UBXN1, UCHL1, UGDH, UHRF1, UPF1, UPF2, UPF3B, UQCRC2, USF1, USP11, USP39, USP7, UTP15, UTP20, UTP4, UTP6, VAPB, VARS1, VCP, VDAC1, VDAC2, VDAC3, VEZF1, VIM, VIRMA, VKORC1, VPS29, VPS4A, VPS72, VRK1, WBP11, WDR11, WDR12, WDR17, WDR18, WDR26, WDR3, WDR33, WDR36, WDR43, WDR5, WDR74, WDR77, WIZ, WRNIP1, WTAP, WWP2, XAB2, XPO1, XRCC5, XRCC6, XRN2, YBX1, YEATS4, YLPM1, YPEL5, YTHDC1, YTHDF1, YTHDF2, YWHAB, YWHAE, YWHAG, YWHAH, YWHAQ, YWHAZ, ZBED5, ZC2HC1A, ZC3H11A, ZC3H13, ZC3H14, ZC3H15, ZC3HAV1, ZCCHC17, ZCCHC8, ZDBF2, ZFR, ZFYVE26, ZKSCAN7, ZMAT2, ZNF148, ZNF207, ZNF281, ZNF317, ZNF326, ZNF358, ZNF512, ZNF598, ZNF629, ZNF638, ZNF768, ZRANB2, ZW10

Column: mmc4.xlsx-Endogenous_coIP-Gene_names
Caption: Supplementary Table 4
Genes (1795): AARS1, AATF, ABCE1, ABCF1, ABCF2, ABI2, ABLIM1, ACADM, ACAT1, ACAT2, ACIN1, ACLY, ACOT7, ACP1, ACSL3, ACTA1, ACTB, ACTG1, ACTL6A, ACTL6B, ACTN1, ACTR1A, ACVR2A, ADAMTS4, ADAR, ADNP, AGAP3, AGK, AGO1, AGO2, AGO3, AHCY, AHNAK, AHSA1, AIFM1, AIMP1, AIMP2, AKAP17A, AKAP8, AKAP8L, AKAP9, ALDH18A1, ALDOA, ALDOC, ALKBH2, ALKBH5, ALYREF, ANAPC7, ANK3, ANKRD17, ANP32A, ANP32B, ANP32E, ANXA2, ANXA5, ANXA6, ANXA7, AP2A1, AP2A2, AP2B1, AP2M1, AP2S1, AP3D1, APEX1, API5, APOBEC3F, APOC3, AQR, ARCN1, ARF3, ARF4, ARFGAP1, ARHGAP32, ARHGDIA, ARHGEF2, ARHGEF40, ARID1A, ARID1B, ARL8B, ARVCF, ASCC2, ASCC3, ASF1A, ASNS, ASPH, ASS1, ATAD2, ATAD3A, ATAD3B, ATP2A2, ATP5F1A, ATP5F1B, ATP5F1C, ATP5MF, ATP5MK, ATP5PB, ATP5PD, ATP5PF, ATP5PO, ATXN2, ATXN2L, AUTS2, AZIN2, B3GAT3, BAG2, BAG4, BAIAP2, BANF1, BASP1, BAZ1A, BAZ1B, BBX, BCAS2, BCAT1, BCKDK, BCL7A, BCLAF1, BMS1, BOD1L1, BOP1, BRIX1, BRPF1, BUB3, BUD13, BUD31, BYSL, BZW2, C11orf98, C19orf53, C1QBP, C1orf35, C8orf33, CAD, CALML5, CALR, CALU, CAMK2D, CAMK2G, CAMK4, CAND1, CANX, CAPRIN1, CAPZA1, CAPZB, CASC3, CASP14, CBX3, CBX4, CBX5, CBX8, CC2D1A, CCAR1, CCAR2, CCDC124, CCDC137, CCDC17, CCDC47, CCDC59, CCDC80, CCDC86, CCT2, CCT3, CCT4, CCT5, CCT6A, CCT6B, CCT7, CCT8, CD2BP2, CDC40, CDC42, CDC5L, CDC73, CDCA8, CDK1, CDK13, CDK2AP1, CDK5RAP2, CDK9, CDKN2AIP, CEBPZ, CELF1, CENPF, CENPO, CENPV, CEP170, CEP44, CEP85, CFAP20, CFDP1, CFL1, CGGBP1, CHAF1B, CHAMP1, CHCHD3, CHD2, CHD4, CHD7, CHERP, CHGB, CHLSN, CHTOP, CIRBP, CISD1, CKAP2, CKAP4, CKAP5, CKB, CKMT1A, CLPB, CLTC, CMAS, CMSS1, CMTR1, CNBP, CNN3, CNOT1, CNP, COLGALT1, COPA, COPB1, COPB2, COPE, COPG1, COPS3, COQ6, CORO1C, COX4I1, COX6B1, COXFA4, CPEB4, CPSF1, CPSF2, CPSF3, CPSF4, CPSF6, CPSF7, CRABP1, CRIP1, CRIP2, CRKL, CRMP1, CRNKL1, CS, CSDE1, CSE1L, CSNK1A1, CSNK1E, CSNK2A1, CSNK2A2, CSNK2B, CSRP1, CSRP2, CSTF3, CTBP2, CTCF, CTNND1, CTPS1, CTSB, CTTN, CUL1, CYB5R3, CYC1, CYFIP1, DAP3, DARS1, DAZAP1, DBN1, DBR1, DBT, DCAF13, DCAF7, DCD, DCLK1, DCTN2, DCTN5, DCX, DCXR, DDB1, DDOST, DDX1, DDX10, DDX17, DDX18, DDX19A, DDX21, DDX23, DDX24, DDX27, DDX28, DDX31, DDX39A, DDX3X, DDX3Y, DDX42, DDX46, DDX47, DDX49, DDX5, DDX50, DDX51, DDX52, DDX54, DDX55, DDX56, DDX6, DEK, DENND5B, DHX15, DHX16, DHX29, DHX30, DHX36, DHX37, DHX38, DHX40, DHX57, DHX9, DICER1, DIDO1, DIMT1, DKC1, DKK1, DLAT, DLST, DLX6, DMAP1, DNAJA1, DNAJA2, DNAJA3, DNAJC11, DNAJC13, DNAJC2, DNAJC9, DNM2, DNMT1, DNMT3A, DNTTIP1, DNTTIP2, DOCK7, DPF2, DPM1, DPT, DPY30, DPYSL2, DPYSL3, DPYSL5, DRAP1, DRG1, DSC1, DSEL, DSG1, DSP, DSTN, DUT, DYNC1H1, DYNLL1, DYNLL2, EBNA1BP2, EDC4, EEF1A1, EEF1A2, EEF1B2, EEF1D, EEF1E1, EEF1G, EEF2, EFTUD2, EIF1AX, EIF2A, EIF2AK2, EIF2B1, EIF2B3, EIF2B4, EIF2B5, EIF2S1, EIF2S2, EIF2S3, EIF3A, EIF3B, EIF3C, EIF3D, EIF3E, EIF3F, EIF3G, EIF3I, EIF3J, EIF3K, EIF3L, EIF3M, EIF4A1, EIF4A3, EIF4B, EIF4E, EIF4E2, EIF4G1, EIF4G2, EIF4G3, EIF5A, EIF5B, EIF6, ELAVL1, ELAVL2, ELAVL3, ELAVL4, ELOA, ELOB, ELOC, EMD, EMG1, EMILIN1, EML4, ENO1, EP400, EPRS1, ERAL1, ERH, ERI1, ERI3, ERLIN1, ERP29, ESCO2, ESF1, ETF1, EWSR1, EXD2, EXOSC1, EXOSC10, EXOSC2, EXOSC3, EXOSC4, EXOSC5, EXOSC6, EXOSC7, EXOSC8, EXOSC9, EZR, FABP5, FAF2, FAM111B, FAM120A, FAM120B, FAM120C, FAM168A, FAM168B, FAM76A, FAM76B, FAM91A1, FARP1, FARS2, FARSA, FARSB, FASN, FASTKD2, FAU, FBL, FBLL1, FCF1, FEN1, FGFR1, FHL1, FIP1L1, FKBP3, FKBP4, FKBP8, FLNA, FLOT1, FLOT2, FMNL2, FMR1, FNBP1L, FRG1, FSCN1, FSD1, FTSJ3, FUBP1, FUBP3, FUS, FXR1, FXR2, FYTTD1, G3BP1, G3BP2, GABRA6, GADD45GIP1, GALNT10, GANAB, GAP43, GAPDH, GAR1, GART, GATA2, GATA3, GATAD2B, GDI1, GDI2, GEMIN5, GEMIN7, GFPT1, GIGYF2, GLO1, GLUD1, GLYR1, GNAO1, GNB1, GNL2, GNL3, GNL3L, GOLGA2, GOT2, GPATCH11, GPATCH4, GPBP1, GPR50, GPS2, GRB2, GREM1, GRN, GRSF1, GRWD1, GSPT2, GSTP1, GTF2E1, GTF2E2, GTF2F1, GTF2F2, GTF2H4, GTF2I, GTF3C1, GTF3C2, GTF3C3, GTF3C4, GTF3C5, GTPBP1, GTPBP10, GTPBP4, H1-0, H1-10, H1-2, H1-3, H1-4, H1-5, H2AC11, H2AC18, H2AC21, H2AC6, H2AX, H2AZ2, H2BC3, H2BC9, H3-3A, H3C1, H4C1, HACD3, HACL2, HADHA, HADHB, HAND1, HAND2, HARS1, HAT1, HBS1L, HCFC1, HDAC1, HDAC2, HDGF, HDLBP, HEATR1, HELZ, HK1, HLTF, HMBOX1, HMG20A, HMGA1, HMGB1, HMGB2, HMGB3, HMGN2, HMGXB4, HMMR, HNRNPA0, HNRNPA1, HNRNPA2B1, HNRNPA3, HNRNPAB, HNRNPC, HNRNPD, HNRNPDL, HNRNPF, HNRNPH1, HNRNPH2, HNRNPH3, HNRNPK, HNRNPL, HNRNPLL, HNRNPM, HNRNPR, HNRNPU, HNRNPUL1, HNRNPUL2, HOXC4, HOXC8, HOXC9, HP1BP3, HSD17B10, HSD17B11, HSD17B12, HSP90AA1, HSP90AB1, HSP90B1, HSPA1A, HSPA4, HSPA5, HSPA6, HSPA8, HSPA9, HSPB1, HSPD1, HSPE1, HSPH1, HUWE1, HYOU1, IARS1, IDH1, IDH2, IFI16, IFIT5, IGF1, IGF2, IGF2BP3, IGFBP3, IGFBP5, IGHMBP2, IK, ILF2, ILF3, IMMT, IMP3, IMP4, IMPDH2, INA, INSM2, IPO5, IPO7, IQGAP1, ISG20L2, ISOC1, JCHAIN, JUP, KARS1, KCNAB2, KCTD12, KCTD3, KEAP1, KHDRBS1, KHDRBS3, KHSRP, KIF15, KIF1A, KIF21A, KIF22, KIF2A, KIF2C, KIF3A, KIF5B, KIF5C, KIFAP3, KIFC1, KIN, KLC1, KLF12, KLHL12, KNOP1, KPNA2, KPNA3, KPNA6, KPNB1, KRI1, KRR1, KRTAP1-5, KRTAP11-1, KRTAP3-2, KRTAP3-3, KRTAP9-9, KTN1, LACTB, LAMTOR4, LANCL1, LARP1, LARP1B, LARP4, LARP4B, LARP7, LARS1, LAS1L, LASP1, LBR, LDHB, LEF1, LENG8, LGALS1, LGALS3, LGALS3BP, LIG3, LIMA1, LIMD2, LLPH, LMNA, LMNB1, LMNB2, LONP1, LRPPRC, LRRC40, LRRC41, LRRC47, LRRC59, LSG1, LSM12, LSM14A, LSM14B, LSM2, LSM3, LSM4, LSM5, LTV1, LUC7L, LUC7L2, LUC7L3, LYAR, LYN, MAB21L2, MACROD1, MACROH2A1, MACROH2A2, MAGOHB, MAK16, MAP1B, MAP2, MAP4, MAP4K4, MAP6, MAP7, MAP7D1, MAPK1, MAPK1IP1L, MAPRE1, MARCKS, MARK2, MAT2A, MATR3, MAX, MAZ, MBD3, MCM2, MCM3, MCM4, MCM5, MCM6, MCM7, MCRIP1, MCTS1, MDC1, MDH2, MDK, ME2, MEIS2, MEMO1, MEX3A, MEX3C, MEX3D, MFAP1, MGMT, MGST3, MIF, MKI67, MLLT11, MMP3, MOGS, MORC2, MORF4L1, MORF4L2, MOV10, MPG, MPHOSPH10, MPLKIP, MRE11, MRM1, MRM3, MRPL1, MRPL10, MRPL11, MRPL12, MRPL13, MRPL14, MRPL15, MRPL16, MRPL17, MRPL18, MRPL19, MRPL2, MRPL20, MRPL21, MRPL22, MRPL23, MRPL24, MRPL27, MRPL28, MRPL3, MRPL30, MRPL32, MRPL33, MRPL37, MRPL38, MRPL39, MRPL4, MRPL40, MRPL41, MRPL42, MRPL43, MRPL44, MRPL45, MRPL46, MRPL47, MRPL48, MRPL49, MRPL50, MRPL51, MRPL52, MRPL54, MRPL55, MRPL57, MRPL58, MRPL9, MRPS10, MRPS11, MRPS12, MRPS14, MRPS15, MRPS16, MRPS17, MRPS18A, MRPS18B, MRPS18C, MRPS2, MRPS21, MRPS22, MRPS23, MRPS24, MRPS25, MRPS26, MRPS27, MRPS28, MRPS30, MRPS31, MRPS33, MRPS34, MRPS35, MRPS5, MRPS6, MRPS7, MRPS9, MRTO4, MSH2, MSH3, MSH6, MSI1, MSI2, MT-CO2, MTA1, MTA2, MTCH2, MTCL3, MTDH, MTERF3, MTHFD1, MTHFD1L, MTHFSD, MTPAP, MTPN, MTREX, MUS81, MYBBP1A, MYCN, MYEF2, MYH10, MYH14, MYH9, MYL12A, MYL6, MYL6B, MYO1B, NACA, NAMPT, NAP1L1, NARS1, NASP, NAT10, NCAPD3, NCAPG2, NCAPH, NCBP1, NCBP2, NCKAP1, NCOA5, NCOR2, NDUFA10, NDUFA12, NDUFA13, NDUFA2, NDUFA5, NDUFA8, NDUFA9, NDUFB4, NDUFB9, NDUFS1, NDUFS2, NDUFS3, NDUFS5, NDUFS7, NDUFV2, NEFL, NEFM, NELFA, NELFE, NEMF, NES, NET1, NFIA, NFIB, NFIC, NFIX, NFX1, NFXL1, NGDN, NGRN, NHP2, NIFK, NIP7, NIPSNAP1, NIPSNAP2, NKRF, NME1, NME2, NME4, NMT1, NOA1, NOB1, NOC2L, NOC3L, NOC4L, NOL10, NOL6, NOL7, NOL9, NOLC1, NOM1, NONO, NOP10, NOP14, NOP16, NOP2, NOP53, NOP56, NOP58, NOP9, NPM1, NPM3, NSA2, NSD2, NSMCE4A, NSUN2, NSUN4, NSUN5, NTHL1, NTPCR, NUCLEOLIN, NUDT11, NUDT16L1, NUDT21, NUDT5, NUFIP2, NUMA1, NUP153, NUP50, NUP93, NUSAP1, NXF1, NXT1, OAS2, OAS3, OGT, OLA1, OLFM1, ORC3, ORC5, OSBPL8, OTUD4, P4HB, PA2G4, PABPC1, PABPC4, PABPN1, PAF1, PAFAH1B2, PAICS, PAIP1, PAK1IP1, PAK5, PAM16, PARK7, PARP1, PARP2, PATL1, PATZ1, PBX2, PCBP1, PCBP2, PCID2, PCK2, PCMT1, PCNA, PDCD11, PDCD4, PDHB, PDIA3, PDIA4, PDIA6, PDS5A, PEBP1, PELO, PELP1, PES1, PFDN2, PFKL, PFKM, PFKP, PFN1, PFN2, PGAM1, PGAM5, PGD, PGK1, PHB1, PHB2, PHC2, PHF10, PHF14, PHF5A, PHF6, PHGDH, PHIP, PHOX2A, PHOX2B, PINX1, PIP, PKM, PKP2, PKP4, PLCB4, PLCG1, PLEKHA5, PLEKHA6, PLRG1, PNMA2, PNN, PNO1, PNP, PNPLA6, POGZ, POLB, POLDIP3, POLR1C, POLR1E, POLR1G, POLR2A, POLR2B, POLR2C, POLR2D, POLR2E, POLR2H, POLR2I, POLR2J, POLR2L, POLR3B, POLRMT, POP1, POP7, PPA1, PPAN, PPHLN1, PPIA, PPIB, PPIH, PPIL1, PPM1B, PPM1G, PPP1CA, PPP1CB, PPP1CC, PPP1R10, PPP2CA, PPP2R1A, PPP2R2A, PRC1, PRCC, PRDX1, PRDX2, PRDX3, PRDX4, PRDX5, PRDX6, PRKCI, PRKDC, PRKRA, PRMT1, PRMT3, PRMT5, PRP4K, PRPF19, PRPF3, PRPF31, PRPF38A, PRPF4, PRPF40A, PRPF6, PRPF8, PRPH, PRPS1, PRR3, PRRC2A, PRRC2B, PRRC2C, PRRX1, PRSS12, PSIP1, PSMA1, PSMA3, PSMA6, PSMA7, PSMB1, PSMB2, PSMB5, PSMC1, PSMC2, PSMC3, PSMC5, PSMC6, PSMD11, PSMD12, PSMD2, PSMD3, PSMD6, PSME3, PSPC1, PTBP1, PTBP3, PTCD1, PTCD3, PTDSS1, PTGES3, PTMA, PTRH2, PUF60, PUM1, PUM2, PUM3, PURA, PURB, PUS7, PWP1, PWP2, PXDN, PYCR1, PYCR3, PYM1, QKI, RAB10, RAB1B, RAB5C, RAB6A, RAB7A, RAC1, RACK1, RAD21, RAD50, RAE1, RAI1, RALA, RALY, RAMAC, RAN, RANBP1, RANBP2, RAP1B, RARS1, RAVER1, RBBP4, RBBP6, RBFOX2, RBM10, RBM12B, RBM14, RBM15, RBM17, RBM19, RBM20, RBM22, RBM25, RBM27, RBM28, RBM3, RBM33, RBM34, RBM38, RBM39, RBM4, RBM42, RBM45, RBM4B, RBM6, RBM7, RBM8A, RBMS1, RBMS3, RBMX, RBMX2, RBMXL1, RBPJ, RC3H1, RC3H2, RCC1, RCC1L, RCC2, RCL1, RCN1, RCN2, RCN3, RECQL, REPIN1, RERE, RFC1, RFC2, RFC3, RFC4, RFC5, RHOT1, RING1, RIOX1, RIOX2, RNMT, RNPS1, RO60, RPA1, RPA2, RPA3, RPF2, RPL10, RPL10A, RPL11, RPL12, RPL13, RPL13A, RPL14, RPL15, RPL17, RPL18, RPL18A, RPL19, RPL21, RPL22, RPL23, RPL23A, RPL24, RPL26, RPL26L1, RPL27, RPL27A, RPL28, RPL29, RPL3, RPL30, RPL31, RPL32, RPL34, RPL35, RPL35A, RPL36, RPL36A, RPL36AL, RPL37A, RPL38, RPL39, RPL4, RPL5, RPL6, RPL7, RPL7A, RPL7L1, RPL8, RPL9, RPLP0, RPLP1, RPLP2, RPN1, RPN2, RPP25L, RPP30, RPS10, RPS11, RPS12, RPS13, RPS14, RPS15, RPS15A, RPS16, RPS17, RPS18, RPS19, RPS19BP1, RPS2, RPS20, RPS21, RPS23, RPS24, RPS25, RPS26, RPS27, RPS27A, RPS27L, RPS28, RPS29, RPS3, RPS3A, RPS4X, RPS4Y1, RPS5, RPS6, RPS7, RPS8, RPS9, RPSA, RPUSD3, RPUSD4, RRBP1, RRP1, RRP12, RRP15, RRP1B, RRP7A, RRP9, RRS1, RSBN1, RSBN1L, RSF1, RSL1D1, RTCA, RTCB, RTN4, RTRAF, RUVBL1, RUVBL2, RWDD4, S100A7A, S100A8, S100A9, SAFB, SAFB2, SAMD1, SAP18, SAP30, SAP30BP, SARS2, SART1, SART3, SBSN, SCAF8, SCCPDH, SCG2, SCMH1, SCYL1, SDAD1, SDCBP, SDHA, SDHB, SEC13, SEC16A, SEC22B, SEC23A, SEC23B, SEC24A, SEC24B, SEC24C, SEC61B, SELENOM, SEMA3C, SENP3, SERBP1, SERPINB3, SERPINH1, SET, SF1, SF3A1, SF3A2, SF3A3, SF3B1, SF3B2, SF3B3, SF3B4, SF3B5, SF3B6, SFPQ, SFRP1, SFXN1, SGPL1, SH3GL1, SHMT1, SHMT2, SHROOM3, SINHCAF, SKP1, SLAIN2, SLBP, SLC25A1, SLC25A10, SLC25A11, SLC25A12, SLC25A13, SLC25A22, SLC25A3, SLC25A4, SLC25A5, SLC25A6, SLC39A7, SLC3A2, SLIRP, SLTM, SLX9, SMARCA1, SMARCA4, SMARCA5, SMARCB1, SMARCC1, SMARCC2, SMARCD1, SMARCD2, SMARCE1, SMC1A, SMC2, SMC3, SMC4, SMCHD1, SMN1, SMNDC1, SMU1, SND1, SNRNP200, SNRNP40, SNRNP48, SNRNP70, SNRPA, SNRPA1, SNRPB, SNRPB2, SNRPC, SNRPD1, SNRPD2, SNRPD3, SNRPE, SNRPF, SNRPG, SNU13, SNW1, SNX18, SNX9, SOD1, SON, SORBS2, SPATS2, SPATS2L, SPOP, SPOUT1, SPTAN1, SPTBN1, SRBD1, SRM, SRP14, SRP54, SRP68, SRP72, SRP9, SRPK1, SRPK2, SRPRA, SRPRB, SRRM1, SRRM2, SRRT, SRSF1, SRSF10, SRSF11, SRSF2, SRSF3, SRSF4, SRSF5, SRSF6, SRSF7, SRSF9, SS18, SS18L1, SSB, SSBP1, SSR1, SSR4, SSRP1, ST13, STAG2, STAU1, STAU2, STIP1, STMN1, STMN2, STOML2, STRAP, STRBP, STT3B, SUB1, SUGP2, SUN1, SUN2, SUPT16H, SUPT5H, SUPT6H, SURF4, SURF6, SUZ12, SYNCRIP, SYNPO2, SYT1, TAF10, TAF15, TAGLN2, TARDBP, TARS1, TARS2, TASOR, TBL1XR1, TBL2, TBL3, TBP, TCAF1, TCERG1, TCF12, TCF20, TCF25, TCF4, TCOF1, TCP1, TDRD1, TDRD3, TECR, TENT2, TERF2, TERF2IP, TEX10, TFAM, TFAP2B, TFAP2D, TFAP4, TFB1M, TFG, TFIP11, TFRC, TH, THAP11, THEM6, THOC2, THOC3, THOC5, THOC6, THRAP3, THYN1, TIA1, TIAL1, TIMM50, TJP2, TKT, TMA16, TMED10, TMEM201, TMEM214, TMEM33, TMPO, TMSB10, TNRC6B, TNRC6C, TOMM20, TOMM22, TOP1, TOP2A, TOP2B, TOP3B, TOX4, TP53, TPI1, TPM3, TPM4, TPR, TPX2, TRA2A, TRA2B, TRAM1, TRAP1, TRIM2, TRIM21, TRIM25, TRIM26, TRIM27, TRIM28, TRIM3, TRIM67, TRIO, TRIP12, TRIR, TRMT10C, TRMT112, TRMT1L, TRMT2A, TRMT6, TRMT61A, TRPC4AP, TRPM8, TRRAP, TRUB2, TSG101, TSLIG2, TSLIG3A, TSLIG3B, TSN, TSNAX, TSPYL5, TSR1, TTN, TUBA1A, TUBA1B, TUBAL3, TUBB, TUBB2A, TUBB2B, TUBB3, TUBB4B, TUBB6, TUBB8, TUBG1, TUBGCP2, TUBGCP3, TUFM, TUT7, TWIST1, TWNK, TXN, TXNDC5, U2AF1, U2AF2, U2SURP, UBA1, UBA52, UBAP2, UBAP2L, UBTF, UCHL1, UGDH, UGGT1, UHRF1, UNK, UPF1, UPF2, UPF3B, UQCR10, UQCRC2, UQCRH, USP10, USP11, USP39, USP7, UTP14A, UTP15, UTP18, UTP20, UTP23, UTP3, UTP4, VAPA, VARS1, VCP, VDAC1, VDAC2, VDAC3, VEZF1, VGF, VIM, VIRMA, VPS28, VPS35, VPS72, VRK1, WARS1, WBP11, WBP4, WDR11, WDR12, WDR3, WDR33, WDR36, WDR43, WDR46, WDR5, WDR6, WDR74, WDR76, WDR77, WDR82, WIZ, WTAP, XAB2, XPO1, XRCC1, XRCC5, XRCC6, XRN2, XTBD1, YARS1, YARS2, YBX1, YLPM1, YME1L1, YTHDC1, YTHDC2, YTHDF1, YTHDF2, YTHDF3, YWHAB, YWHAE, YWHAG, YWHAH, YWHAQ, YWHAZ, YY1, ZC2HC1A, ZC3H11A, ZC3H14, ZC3H15, ZC3H18, ZC3H4, ZC3H7A, ZC3H7B, ZC3H8, ZC3HAV1, ZCCHC17, ZCCHC3, ZCCHC8, ZCCHC9, ZCRB1, ZFP14, ZFP91, ZFR, ZIC2, ZNF143, ZNF148, ZNF207, ZNF22, ZNF280C, ZNF320, ZNF326, ZNF329, ZNF346, ZNF358, ZNF362, ZNF384, ZNF48, ZNF512, ZNF546, ZNF593, ZNF598, ZNF608, ZNF609, ZNF622, ZNF629, ZNF638, ZNF66, ZNF668, ZNF691, ZNF768, ZNF771, ZNF787, ZW10
